Paper: PMC6230240
Gene lists read by software from the paper's tables and supplementary files (Rummagene). Names were converted to human gene symbols, whatever the organism studied; row order is not kept.

Column: 13100_2018_137_MOESM2_ESM.xlsx-PPS_SINEC1_AMe-Gene_Symbol_of_Inserted_Gene
Caption: are absent from the orthologous regions of the other three Caniformia genomes (Additional file **2**)  The PPS_SINEC1_AMe and PPS_SINEC1B_AMe elements’ information. (XLSX 61 kb)
Genes (27): ABCG2, AP3B1, ARHGAP6, ATF7IP, CAMKMT, CFAP91, CPNE8, DENND5B, EXTL3, FBXO3, GPM6B, MCF2L2, NCAPG, PCNX1, PRKDC, PSME4, RALGAPA1, RASGRF2, SCAMP1, SI, SLC14A1, SLC4A4, SLK, SPOCK1, TRAPPC12, TRMT2B, ZNF814

Column: 13100_2018_137_MOESM2_ESM.xlsx-PPS_SINEC1B_AMe1-Gene_Symbol_of_Inserted_Gene
Caption: are absent from the orthologous regions of the other three Caniformia genomes (Additional file **2**)  The PPS_SINEC1_AMe and PPS_SINEC1B_AMe elements’ information. (XLSX 61 kb)
Genes (19): AKR1A1, BRWD3, BTBD9, DNAJC1, EHD4, EIF5B, ERC2, FOXO3, GPHN, GPR143, HFM1, KCNT2, NPC1, NSUN3, SLC25A28, SPAG17, TGOLN2, TMEM108, VPS13B

Column: 13100_2018_137_MOESM2_ESM.xlsx-PPS_SINEC1B_AMe2-Gene_Symbol_of_Inserted_Gene
Caption: are absent from the orthologous regions of the other three Caniformia genomes (Additional file **2**)  The PPS_SINEC1_AMe and PPS_SINEC1B_AMe elements’ information. (XLSX 61 kb)
Genes (8): ASB14, CDK6, ERC1, NCAM1, OSBPL11, POU2F1, PXDNL, SAAL1
